Gene lists read by software from the paper's tables and supplementary files (Rummagene). Names were converted to human gene symbols, whatever the organism studied; row order is not kept.

Genes (12): PISD CEBPD ADCY4 CCL5 PLAAT4 ALOX5 ZNF467 GAB2 ALOX5AP CEBPB CREB5 ACSL1
Column: 41598_2024_Article_65022.nxml-Table_1-Gene

Genes (448): GPR183 CSNK1D ZNF428 DDB1 ADGRG1 NBEAL2 CD93 MSRB2 PLAUR OSM ICAM2 IL1RN ACSL4 NCR3 CYP4F3 TBC1D14 IL7R GK DUSP1 ADGRG5 LAG3 SLC16A3 SKAP2 PLXDC2 GNLY PCNX1 MPZL1 NOD2 HSDL2 ABCG1 FCMR ACOX1 CPD KIF1B CMTM2 MXD1 ZAP70 BST1 CFLAR MBD6 CYSTM1 MGAM BMX MMP25 MANSC1 OCIAD2 KLRG1 ATG16L2 RBP7 FASN MCEMP1 UCP2 PRDX1 EOMES NFIL3 KLRK1 ZDHHC18 SPI1 ADORA3 MGRN1 LIPA C1RL IRS2 PADI4 ORM1 NDEL1 MME IFNAR1 CYB5R4 ST3GAL4 UBALD2 SEMA4A DPEP3 STXBP5 CSF2RA LILRA5 SLC11A1 QTGAL RESF1 PRKDC LY96 SAP30 IL2RB ENTPD1 GPR160 SPOCK2 MAST3 CD81 CSF3R PCED1B RTN3 RUNX3 DOCK5 PYGL FKBP5 CLEC7A CD96 SLC22A4 NME2 SLC2A3 DENND3 ITGA2B ITGB7 FBXL13 GZMH PTPRCAP BCL11B P2RX1 HMGB2 CD7 CKAP4 RGL4 BOLA2 GSTP1 ALOX5AP MBOAT7 SULF2 ADCY4 PLAC8 RPL13A ZNF683 CSF1R RGCC ITGB1 HSPA6 ST6GALNAC2 TREM1 OSBPL2 IFRD1 HLA-DRB4 PSME2 SLC45A4 ZBTB16 CSRNP1 IRAK3 CD6 KLHL2 RNASE6 MOSPD2 MXD3 SBNO2 TGM3 ALOX5 CEP19 PTEN RPS4X MSL3 ELAPOR1 ABHD5 PRF1 SYTL3 VMP1 AIM2 TMEM120A ARHGEF3 NPM1 RFTN1 HLA-DMB S100A9 RGS2 WLS E2F3 FAM53C DHRS9 RNF149 MAN2A2 TMCC3 KLRB1 FRAT2 NAMPT CRISPLD2 SORL1 PDLIM7 SNU13 CD3G KCNJ2 CHSY1 SAMD3 DNMT1 RNF24 SMAP2 BAZ2B IL18RAP ZNF467 ARID3A RFLNB KLRD1 HLA-DMA BEST1 IGF2R FCRL3 MSRB1 ABTB1 GZMK AHNAK TPST1 SIRPB1 AQP9 LRP10 TNFSF13B PLAAT4 NIBAN1 FCER1A TNFRSF25 ANPEP STK17B ROPN1L HECW2 CEACAM8 PHC2 FPR2 CD247 GCA TLR5 BCL6 GIMAP7 RRAGD NARF ETS1 EZR CD160 NLRP12 MAP4K4 TLR4 SKAP1 NKG7 ZNF438 KLHL21 SSR4 SLA CEBPB ITK MTARC1 VNN2 C12orf57 BCL3 VASP FUT7 CDC25B TMX4 URI1 NADK PELI1 VNN1 CXCL16 ST6GAL1 NCF2 MAP4K1 IL1R2 S100A12 PLPPR2 SBK1 PISD TNFAIP6 TARP COX7C TM6SF1 IVNS1ABP HLA-DQA1 GPAT3 RUBCNL DAPK2 CLEC4D CD74 CTBS PFKFB4 SOD1 TLR8 RPL36 LILRB3 TLR2 RPL18 SH2D1A MTHFS ATP5MC2 VAMP8 ZNF281 NSA2 PRICKLE4 PREX1 RNF144B CD8A IL13RA1 ANXA3 PANX2 STX3 IFITM2 MYO1F PIEZO1 CA4 LILRA2 SLC9A8 XPO6 QPCT GIMAP5 ADGRE3 ECHDC3 S100A8 SLC31A2 RAB24 LRG1 EXTL3 IL32 LAMP2 IRAG1 NLRX1 PSTPIP2 NCF4 F5 HINT1 CHST15 LPAR2 HCST KLF6 CD2 HLA-DPA1 NDUFS8 SDCBP PPP4R1 STMN3 LFNG SNRPD2 BTNL3 EEF1B2 ADM REPS2 RALB CXCR2 H2BC5 RPL4 PFKFB3 ALPL CLEC4E OPLAH CEBPD RNF130 NDUFB2 MTX1 PAXX CCL5 STARD7 TUBA4A SRPK1 CUTA CR1 TMED3 FRAT1 NQO2 SLC49A4 CEACAM4 SIPA1L2 CRIP1 ADAM19 ACTN1 RASSF2 SND1 KBTBD7 SAMSN1 PACSIN2 ARHGAP19 ERGIC1 CAMP BAZ1A CREB5 CEACAM3 LTB4R PILRA ADA ACSL1 SVIL PROK2 HSPE1 B4GALT5 TREML2 BASP1 SIGLEC5 CD55 CTSW HLA-DRA FCGR2A KCNJ15 MMP9 CDK5R1 OSCAR EIF2AK2 PFKFB2 PLEKHF1 MKNK1 KLF12 RPLP0 TSEN34 DHX34 FPR1 TLE3 GZMA H2AC18 SIPA1L1 H2AC20 PPP2R2B SLC6A6 RPL13 PGD KIAA0319L TLE5 S100A11 ESYT1 ADGRG3 KLHL8 EVL GZMM MTMR3 TCN1 CDA NRBF2 ULK1 IMP3 PGLYRP1 RALGDS GABARAPL1 IL17RA NTNG2 USP10 ITPRIP PTPN4 APMAP MS4A7 CCL4L1 RPL35 DYSF TGFBR3 BPI IL18R1 STAT4 CX3CR1 PRKCH ABHD2 GAB2 SH3BP5L MAP3K2 LGALS2 CLC CAMKK2 DNTTIP1 ARG1 RRAS ITGAM TRIB1 DOCK10
Column: 41598_2024_65022_MOESM1_ESM.xlsx-Differentially_expressed_gene-GSE61144

Genes (434): OSBPL1A IFRD1 OTX1 SIPA1L2 CLDN9 LTB4R PLXDC2 MYADM CSF3R CEBPD FEZ1 DDX24 AARS1 ABTB1 B9D2 ABHD5 RGL4 CDC25B PIEZO1 MAPK14 ANXA3 PLOD1 CEACAM4 KDM6B VNN2 OSBPL2 NCF4 LRP10 ZDHHC18 TLR4 TSEN34 RASSF2 ITM2C CREB5 SLC40A1 RRAGD CSNK1D SRGN PROK2 CYB5R4 XBP1 IGF2R STK17B SIGLEC5 GPR18 RPS28 CR1 ELF2 BANF1 IKBIP SVIL ASPRV1 ZNF337 F5 DENND3 CD2 PFKFB2 TMEM71 LILRB3 MCL1 PPP2R2B PISD CD3E CYFIP2 IL18RAP AGTRAP ADA RUNX3 MAP4K1 OSGIN2 RAB24 ATP5MC1 GZMK BCL6 SIRPA MANSC1 SBK1 TP53I11 FTH1 PYHIN1 ALOX5AP CD6 STAT4 ATP6V0E2 CXCR1 NDEL1 ZNF467 RASGRP4 ALOX5 CRISPLD2 SKAP2 FKBP11 PCED1B PANX2 SLC2A3 RPS4X HSDL2 H2AC18 CHST13 SAP30 PTEN PVRIG MMP9 ZNF281 CYSTM1 LFNG FCGR2A FPR2 THOC3 PHACTR1 IL6R H3C4 CD3G PLAUR GZMH FBXL13 GIMAP5 CCNJL LAT2 BCL3 RNF130 BASP1 UBTD1 IRS2 SRPK1 ITGB7 GPR141 CD244 NCALD CD160 C5AR1 PGLYRP1 TREM1 ZNF746 TCN1 APOL3 CHSY1 S1PR5 NCF1 ACOX1 NCF2 ERGIC1 LAT PLBD1 KLHL2 LAMP2 ADCY4 NSFL1C TLR2 DAPK2 LILRA5 MEGF9 GNLY DUSP5 FCRL6 FPR1 PELI1 CD55 IL18R1 RTN3 CEACAM1 INKA2 PREX1 REPS2 BMX OSM RUBCNL GCA USP10 ATP6V0B SAMD3 ARFIP1 CD52 NCR3 CLC TLE5 RPL36 H4C8 AP5B1 PPP4R1 NADK PYGL MGAM TUBB PFKFB3 C3orf62 NDST1 ADGRG3 TBC1D14 RNF13 CKAP4 HECW2 PLXNC1 NLRP12 OPLAH LRP3 SLC25A44 MCEMP1 TMCC3 PAXX ST6GALNAC2 MTHFS DGAT2 CSGALNACT2 OGFRL1 MYBPH HSD17B11 NPL FGFBP2 SKAP1 ERBB2 RAF1 DENND2D H3-5 SLC22A4 LRG1 H2AC6 SDCBP MBOAT7 NUMB MAP4K4 SLC16A3 CFAP44 EIF4E3 ZNF438 GPR160 NTNG2 TGFBR3 OSCAR CELF2 MSRB2 LRRK2 CSF2RA ACSL1 LMNB1 NACC2 PDLIM7 CA4 HDAC4 ITM2A H2AC20 RBM47 VSIR PTAFR CDK5R1 TSC22D3 EVL MME BRI3 OLIG2 QPCT TM6SF1 PTTG1 HIP1 ADGRE3 RPS13 FKBP5 AQP9 LRFN3 MEFV FAR2 MPZL2 BST1 TIMP2 KLHL8 IL32 CLEC4E SNN SDAD1 ANPEP ADGRG5 ITPRIP FOS BEST1 BOLA2 LILRA2 PIP4P2 SLC26A8 MSRA STEAP4 CD247 SLC22A15 SERPINA1 RNF144B PADI4 RESF1 MCM3 CYP4F3 PGD GZMM CDA B4GALT5 RGS2 IRAK3 IL2RB MCTP2 HSP90B1 APMAP ZAP70 GAB2 SLA MBOAT1 NRBF2 TMEM91 STX3 PPP1R15A NECAB2 CBL TXN SPI1 QSOX1 GPAT3 SLC49A4 BCL11B RBP7 IL1R2 ROPN1L FRAT1 APAF1 MTX1 KCNJ15 MATK NAMPT HLX PLPPR2 PCNX1 RPGRIP1 DYSF TLR8 DEF8 UBE2B WLS ECHDC2 GRAP MAN2A2 LPAR2 SULT1A2 RHOC KIAA0319L HK3 ITGAM SBNO2 PELI2 RNASEL ATP6V0A1 BIN1 ZMYND15 DUSP1 FLT3LG PRF1 GZMA RAB27A HYCC2 VMP1 TMEM121B LBR S100A12 SLC37A3 LAX1 MAEA FCAR ATG16L2 RILPL1 LY9 CEBPB MXD1 OCIAD2 CPD CCND2 NFIL3 MFN2 CCL5 SORL1 MSRB1 NT5C2 KLRG1 DAAM2 HCST TMX4 PTPN4 CLEC4D KIF1B CXCL16 TGM3 CHST15 CEP19 PHC2 SH3BP5L CD58 LIME1 H2BC21 NKG7 RNF149 PLEKHF1 EZR ARG1 IFNGR2 KYNU HMGB2 ELL H2BC5 SULF2 CMTM2 E2F3 IL17RA UBN1 SLC9A8 MTMR3 CD3D BPI ENTPD1 PEAK3 TRIB1 ABCC5 PTPRCAP CD93 IRF2BPL CSTA PILRA RAB5IF EOMES CD8A CXCR2 PLAAT4 TGFA DYRK2 MCOLN2 ECHDC3 KLRB1 PFKFB4 HAL JUNB BCAS4 C19orf12
Column: 41598_2024_65022_MOESM1_ESM.xlsx-Differentially_expressed_gene-GSE60993

Genes (19): CEBPD ACOX1 ALOX5 BMX ALOX5AP CEBPB CA4 OSBPL2 IRS2 CYP4F3 HMGB2 ADCY4 MTMR3 ABHD5 CREB5 HSDL2 ACSL1 PTEN GAB2
Column: 41598_2024_65022_MOESM2_ESM.xlsx-Sheet1-GSE61144

Genes (18): CA4 ZNF467 ALOX5 CEBPB CYP4F3 HSDL2 GAB2 CEBPD BMX PLAAT4 OSBPL2 PTEN ACSL1 HMGB2 MTMR3 CREB5 IRS2 PISD
Column: 41598_2024_65022_MOESM2_ESM.xlsx-Sheet1-Unnamed_1

Genes (12): MTMR3 CEBPD CCL5 BMX ALOX5AP ABHD5 CYP4F3 ACOX1 ALOX5 OSBPL2 GAB2 ACSL1
Column: 41598_2024_65022_MOESM2_ESM.xlsx-Sheet1-GSE60993

Genes (14): PLAAT4 CYP4F3 CEBPD PISD ALOX5AP ZNF467 OSBPL2 BMX HSDL2 MTMR3 ADCY4 IRS2 GAB2 ACSL1
Column: 41598_2024_65022_MOESM2_ESM.xlsx-Sheet1-Unnamed_5

Genes (1400): FLT3 ADPRM PLBD2 GPAA1 NEU3 CEPT1 PLD3 MID1IP1 PLA2G2F UGT1A3 MTM1 GSTZ1 CAV1 PLA2G2E AKR1A1 HSD17B7 TGS1 SPHK1 PCCA CYP39A1 FABP9 STARD3 APOC2 HSD3B2 GPCPD1 NFKBIE PIGG PIK3R6 GATA2 D2HGDH PIGC DGKK SLC44A4 PRKD2 NBN AADAT ECHS1 MIGA1 NCOR1 VMP1 CYP2C9 PIGB PEX11B ALDOA ATM PLPPR2 ADCY2 LIPH CYP11B1 NSDHL ABHD16A ALOX5 RGL1 ADSL GM2A SORT1 PIK3R4 CEBPA ETFB PTGS1 PLPPR4 CYP4F2 MED31 PIK3R5 NOD2 PIP4K2B JAK2 CYP46A1 MOGAT3 ALOX12B ETFBKMT TRIB3 ABCD1 TAMM41 ORMDL2 LBR DAB2IP SESN2 ABHD5 PLD6 PXMP2 ADTRP G6PC1 PIGZ CLOCK PNPLA3 CGA FPR2 PIGW SPTLC1 EGR2 SHMT2 GK2 PTGES2 PRXL2B ESYT1 PIGM SCP2 MED11 PON1 ELOVL7 B3GALNT1 PIK3CD PNPLA5 MED15 PIGS TPTE2 TSHB PPARD G6PC3 PGAP1 AGPAT5 MTMR2 ITPR1 ZNF638 ABHD3 SLC2A1 NUDT19 PLA2G4A SDHA ABCA3 LDLR SNX13 ATG14 CHPT1 SREBF2 SERINC4 PLPP2 SMPD3 PHYH SLCO1B3 PIK3CA HADH ALDH1A1 NAPEPLD ABCA1 GAB1 CERS6 INPP5K GCAT TMEM86B POR ACOT1 WDR81 CIDEC HSD17B13 PLCB1 WDR91 PCSK9 PRDX6 CERT1 RAP1GDS1 RDH11 MYLIP LRPAP1 ADH7 UGT2B17 CH25H ABCG1 HSD17B4 ATF4 ACOX2 CPOX PRKAR2A AKR1D1 ANGPTL4 FAM120B AUH SLC27A3 ACBD4 FAAH CDS1 MED18 PLA2G4B SDHD GK3 PNPLA4 FMO5 PPT2 PCK1 INPP5J ALPI CD19 ACSF3 ACAA2 LPCAT4 PTEN CYP2C8 PLIN1 OXCT2 DDHD2 GPD2 ADCY1 AKR1C2 SEC14L2 UGT2B7 PLAAT1 NPC1 ANKRD1 BAAT ALDH3A2 PLA2G5 UGT2A3 ECI2 ARF3 UGT2A2 GLYATL2 CYP27B1 HACD3 ACSL1 BPNT2 UGT2B4 THRAP3 SHC3 PLSCR3 LPL TMEM38B SOCS7 SOS2 SYNJ1 PLA2G12A CLN8 ACSL3 NPAS2 CAVIN1 PLEKHA1 ACSBG2 TTC39B PGAP4 SLCO1A2 MED19 DHCR7 HSD11B1L ADCY5 ANXA5 SMS ALOX5AP BNIP3 ADIPOR1 PMVK FDX1 PRKD1 SGPL1 MGLL HSDL2 SNAP23 ITPKB MVD SLC44A2 CYP21A2 S100A10 ENPP2 PRKD3 LGALS13 DECR2 PRKG2 ADIPOR2 ZNF467 CREB3L2 SERINC2 ACOT12 PHB2 RAB7A MTMR7 CYP2W1 MTF1 CYP8B1 GC GAMT GSTM4 HSD17B3 CERK TSPO ADH4 PEDS1 SGMS2 PLEKHA2 TECRL IVD BMAL1 PNLIPRP3 TRADD ACSM6 PTGER3 PLEKHA8 PLAAT3 ACSS2 PLPPR1 PLA2G6 SNX19 SLC27A2 MED17 ANXA2 MED12 MOGAT2 CREBBP ELOVL1 RXRG VAPB LRTOMT STARD5 ACSL5 PTPMT1 PPP1CA KPNB1 MBOAT1 PLIN3 CYP11B2 PRKACG NPR1 TMT1A THEM5 NCOA1 UGT1A9 ACBD7 FAAH2 PLEKHA5 NEU2 CCL19 MED16 AKR1C3 TP53INP2 GGPS1 DGKH SLC44A5 SLC10A1 FITM1 KRAS IP6K3 CYP2C19 GALR2 ITPR3 ADCY7 BCAR1 PDHB CSNK2A1 MTMR3 MSMO1 SPTLC2 CYP2B6 GPLD1 SORBS1 PDGFD ALOX15B MED25 METAP1 LPCAT3 EBP ARSK BDH1 FDFT1 PIK3C2G P3R3URF TECPR1 LEPR CERS3 PCTP MCAT MBTPS2 PLA1A CPNE3 PLCB2 AMT PITPNB HMGCLL1 NFKB1 MAPKAPK2 ODC1 PPARGC1A NPY1R CYP51A1 ETNK2 GATM AHRR STAR ESYT3 PEX26 AKT1 ADH1B ALAD GAPDHS PLD4 ALDH1B1 OSBPL10 MED7 TIPE2 INS HAO1 GNA11 CBR4 RAB38 CERS5 HDHD5 PRKCD ACOXL DOLK FGF1 FGR CYP19A1 PDHA1 ACAD10 ANGPTL8 UBE2L6 PIP4P1 UGT1A4 DGKB IP6K1 CREB3L3 SMPDL3B OSBPL8 SERINC1 ACP6 UBE2V1 NCOA2 EHHADH GBA1 INSR HIBCH LSS HTR2A PGAM2 PLCD4 MVK PLPP6 IDH3B PLAAT4 ORMDL3 IMPA2 VDAC1 INSIG1 BDH2 PIAS4 MPPE1 PRKAG3 CDS2 SOD1 CHAT THRSP KITLG ITPR2 BCKDHB AGPAT1 PRKAR1A RETSAT VAPA LTC4S CNR1 HYCC1 CEBPB HTD2 DHCR24 APOC3 GLYCTK CHKA FABP1 PTS CYP27A1 PIK3CB PLEKHA6 GNPAT IP6K2 NPY PEX5L ACADL G6PC2 MDH1 RXRB PCK2 PLB1 MORC2 KCNH6 INPPL1 CREB3L1 DPM3 ALDH3A1 HACL2 GRB2 MMAA PLA2G4D LPCAT1 DHRS7B PSAPL1 PNPLA6 ACADSB HSP90AA1 PAFAH1B2 PPT1 FADS1 PTPN11 KLF4 SOAT1 PIK3CG ADCY4 HSD17B6 ADCY9 ENPP6 CCR7 DLST PRKCG ABCB11 FGF2 INPP5F GPAT4 NFKBIB PLAA GPS2 CLN3 PLA2G10 HRAS HSD17B10 P2RY12 ACSL4 APOH SIN3A PLA2G1B AACS CERS1 FDXR IDI1 VLDLR IPMK PON3 PIP5KL1 PPP1CC ZP3 INPP5A MTMR9 NR1D1 SLC27A6 NR1H2 ADH1C MED13L ACSL6 PTGR2 AGMO PLA2G2D CCL21 PI4K2A IKBKB CCND3 FDPS GBA2 GNAQ SERPINA12 GPAT2 PLPP4 LIPF PECR HSD17B8 SERINC3 ABHD16B TNF LEP INMT GCDH SOCS2 FABP12 TBXAS1 PGAP3 LCLAT1 ACOT9 CSNK2A2 VCP GDPD1 PYURF CTSA GLDC AKT2 PRKCQ ETNK1 PCCB NPC2 ELOVL5 RXRA LYPLA1 HCCS CD81 NCOA3 DNAJC19 MRAS IRS4 PIK3C3 ACAA1 LHB HELZ2 CA4 INPP4A PIK3R3 GPX6 GPX1 PAFAH2 DGAT2L6 KDSR CSF1R PGAP2 STX5 TBL1XR1 PRKACB PON2 DOLPP1 GABARAPL1 UGT8 PROCA1 PEX3 RAB8A PCYT1A SLA2 ABCG5 MYO1G INPP5B PLPP5 CPT1B PIGU ACLY CIDEB HYCC2 ADIPOQ ACSF2 FMO1 SLC22A5 PLPP3 PEX7 ACER3 CHUK AKR1B10 BMPR1B SEC24D BMX CPNE6 CREB5 TBL1X AIG1 AWAT1 SLC25A17 CPT2 HMGCR NSF CBR1 SERAC1 HSD11B1 PAFAH1B3 HMGCS1 UGT2B11 IMPA1 HSD17B2 ADRB2 NRAS SREBF1 TMEM150A ABCD2 GDPD5 PRKAA1 MED9 ACBD5 UGT1A1 PIGY MDH2 VAV2 PLA2G2C MTMR10 MAOB CD1D SUMO2 LYPLA2 SGPP2 PTK2B GPX2 CYP2U1 ARF1 HSD3B7 DEGS1 PLA2G3 SP1 PIGX NEU1 PCYT1B MED1 PIGN CREB3 PLA2G4F MPV17L2 MMP1 CEBPD BLVRA DPM2 PRKAA2 SPTSSB PLA2R1 MTMR4 ADRB3 ADH1A SMG1 CWH43 ADCY3 MBOAT7 HMGB2 WIPI2 FDX2 FLT1 ARSA MED6 DGAT2 PIP4K2C MED10 AMBRA1 CYP4A11 PLA2G7 FABP6 PIGV ARSL TPTE CPTP PRKG1 OSBPL9 SUMF2 ABCG8 ESRRA PDE3B CYP17A1 MTMR1 HADHB SLC10A2 CYP4F22 EFR3A PEX16 STS ACER1 ALDH7A1 ABCB4 ACO2 SEC24B PLPPR5 CD74 KLF5 TIPE3 ADORA1 PLAAT2 SOCS3 OLAH GLB1 CAV2 MTMR11 ACOT6 APEX1 DGKD ACOX1 SEC24C ESRRG UBE2G2 AGTR1 ACAT1 ABHD2 ALDH2 MED14 NCEH1 PLA2G4C FITM2 HACD4 VNN1 UGDH PTPRG ADH6 CD36 UGT1A7 PIK3R1 MECP2 IDI2 NKX2-1 RAB5A BPHL DLD EFR3B PIGO MED4 ARSG PRKCA FAF2 TGFB1 NCOR2 EPHX2 MTMR6 ARNT MOGAT1 ERLIN2 PTGES3 PNPLA8 CDK8 SLC25A20 NCAPH2 WASHC1 UGT2B28 SPTSSA RELA SRD5A2 GNAS ALOXE3 INPP5D MED26 PIGQ SOCS4 KIT CREB3L4 NFYC FABP7 LPIN1 PDGFA ETNPPL GATA3 NR1H3 PRKAR2B SLC2A4 PNLIPRP2 SPTLC3 PSAT1 PCYT2 PITPNM2 PEX19 HTR2B OSBPL2 PIGP DHDDS PLCB4 SEC24A ERLIN1 ACSM3 LPCAT2 OC90 ARSJ INPP4B GLUL ENPP7 MAPK9 ECI1 IDH3G PLPPR3 SHMT1 RAB4A NR1H4 G0S2 LGMN PEX10 PLCB3 MED23 DPEP1 TRAF2 PGAM4 LIPE GNAI3 PPARA SERPINA6 ACOT11 EGFR SLC27A4 GPD1L UGT2B15 PNPLA2 ORMDL1 UGT1A8 PLA2G2A AKR1B15 ACSS3 TNFRSF1A BCHE OXSM SRC PHOSPHO1 NAPA CHD9 AGAP2 ANGPTL3 CPNE7 MMUT ELOVL2 UGCG NDUFAB1 PDGFB MTOR APOA5 SCAP SLC27A1 HMGCS2 STARD10 BPNT1 PLEKHA4 ALDH3B2 PITPNM3 PIK3C2A HPGDS CES1 GK SRD5A3 NR2F2 APOA4 SMARCD3 IL4I1 ESYT2 LDLRAP1 NRF1 OSBPL7 CYP11A1 GCSH PDGFRA CLPS LGALS1 HSD17B11 PRKAR1B HSD17B1 PLA2G15 OSBPL6 PLIN4 CDK19 TGFB3 NPC1L1 SHC4 OXCT1 WNT1 VDAC3 B4GALNT1 AJUBA ECHDC2 CETP ACSBG1 CRLS1 NUS1 CYP24A1 ALDH3B1 PIGF ALAS2 GLTP ALDH9A1 ARSH AGPAT2 IDH1 AGT PSME1 CCL5 PLAAT5 MPV17L GPX4 PCBD1 MIGA2 NFYB CYP7B1 ABHD8 PDGFC RRAS DPM1 SERINC5 ETFA SOS1 ADCY8 PTGIS EP300 PTPN13 PI4KB PISD DGKG CHRM5 CSNK2B ME1 ARSB VAMP4 NFKBIA TGFBR2 SLC27A5 POMC MED29 PI4KA ADIRF ARSI ETFDH AGXT2 TKFC TIPE1 LIPI UGT2B10 TMT1B LDHA AGRP PNLIP UROS INSIG2 MFSD2A FASN PAFAH1B1 BCKDHA CHKB PTGDS SOCS6 MED13 APOC1 SBF1 PIGK AOC3 ENO3 GAL3ST1 FA2H LPA OSTC ACOX3 ADRB1 HACL1 KMT5A PEX14 ACHE H2AZ1 CEL SGPP1 NEU4 TNFRSF21 RAB18 INPP5E PIK3IP1 SHC2 ASAH2 YWHAH RAB14 PRKAG2 SC5D PTGR1 CDIPT ITPKC PTK2 CYP2R1 ABCA2 THRA GPX7 MED20 DGKQ TSHR CREBRF PRKCB OSBPL1A ARSF GPX3 SDHC ABCC3 CSNK1G2 CYP1A2 STK11 CCNC LPIN3 GPX8 ST6GALNAC6 PLIN2 PEX1 ACADM ACAT2 RDH16 TXNRD1 RUFY1 PDGFRB SMPD2 B4GALT6 SACM1L UBE2I THEM4 AQP7 AHR CIDEA ICE2 GOT2 TNFRSF1B PIKFYVE HDAC3 LIPC PEMT SCARB1 PIGT NCOA6 SPHK2 VAC14 SCD5 MIX23 CREB1 TTC7A APOA1 SOCS5 NUDT7 PRKACA PPARG LRP2 ACER2 ACOT2 FABP2 PLD2 OSBPL5 PNPLA7 ERP29 APOE TTC7B PXMP4 BPGM GNB3 GNAI1 PLCH2 PSPH ALAS1 GPAM FH PITPNM1 PEX12 SLC44A1 HACD1 HPGD SAR1B COMT CYP4F8 DPEP3 FABP3 AKT3 TSPOAP1 OCRL MTTP ACACA DECR1 SGMS1 PTDSS2 LCAT TECR DGKE LIPA APOA2 DGKA HSD17B14 MLYCD LDAH LRP1 AOC2 LMF1 PLCG2 MED22 SMPD4 CYP4A22 PGS1 ELOVL3 GRHPR GRHL1 ABCC1 ALOX12 PI4K2B MED24 GLB1L DEGS2 CYP7A1 PLIN5 HMGCL PLBD1 TGFBR1 ARV1 ADGRF5 CBR3 AGXT CUBN IKBKG UGT2A1 PEX11A HADHA SIN3B IL10 ABHD4 PIP4P2 SUCLG1 STOML2 ABHD6 AKR1B1 SUCLA2 SAMD8 CPT1A HILPDA PRKAB1 ACAD11 PIGH DPEP2 UGT1A10 ADCY6 VDR PIP5K1B PRKAG1 HEXA IRS1 CYP3A5 DAO FIG4 PEX5 CERS4 DDHD1 DGKI MTMR8 CCKBR ASAH1 ELOVL4 VAV3 TYSND1 CISH ACOT7 ABHD12 RAN DGKZ NTHL1 ALOX15 ARSD MBTPS1 ABCD3 STARD3NL PLPP1 HSD11B2 SELENOI MECR TIAM2 PIGA TBCE TM7SF2 FAR1 NPPA GLA GPD1 PIP5K1C PLCD1 CYP1A1 FABP5 SLC25A1 ITPKA GGT1 RUBCN ISYNA1 HSD3B1 EGF CDK4 ACADS SOAT2 EPHA8 AKR1C4 GAD2 SEC23A PIK3C2B IRS2 LYN SCD CRYZ PPP1CB PGP UBC ACOT13 STARD6 MAPK8 ECH1 DHRS11 DGAT1 SBF2 PPM1L STARD4 HAO2 CERS2 SMPD1 HSPH1 AUP1 UGT1A6 GPAT3 HEXB LIPG FAR2 ENO2 SLCO1B1 ACACB MED8 SH3YL1 REEP6 MAOA CROT GATA6 PLD1 PLTP CA2 NFYA MBOAT2 ABHD12B OSBP GPX5 CAMKK2 PLEKHA3 CAPN2 PEX13 CPT1C AGPAT4 MIF GLIPR1 LTA4H MED21 HTR2C SULT1E1 CDC42 UGT1A5 PTGS2 AGPS PLEK ABCD4 OLR1 FGFR3 LPGAT1 SLC44A3 MED27 SULT2B1 PPARGC1B MPV17 GDE1 ADH5 CARM1 PLCG1 PLA2G12B SULT2A1 CPNE1 ACOT4 CYP1B1 ELOVL6 CRAT GNAI2 UCP1 PTGES GALC MAPK10 HACD2 SUCLG2 PEX2 CYP4F11 SYNJ2 MTMR12 CYP2E1 SRD5A1 ILK GDPD3 PLA2G4E TWIST1 PIP5K1A MED30 EPHX1 ACSS1 ALB SUMF1 PIP4K2A PRKAB2 CYP4B1 LPIN2 PEX6 MED28 SHC1 DPAGT1 AKR1C1 UROD INPP1 PSAP ACBD6 WNT10B CYP2J2 ABHD1 CA6 FADS2 LONP2 PIK3R2 PGAM1 SQLE ARNT2 PNLIPRP1 FABP4 GAB2 DBI APOB CYP3A4 HSD17B12 SOCS1 RORA AGPAT3 ATF2 PRKCE PDXP TDO2 VDAC2 CYP3A7 CYP2D6 PIGL FHL2 GGT5 STAT3 EBF1 ACOT8 TNFAIP8 ECHDC1 STARD7 AWAT2 OSBPL3 AMACR TEK PLSCR1 AGK MCEE PTDSS1 PHGDH ACADVL MTMR14 CYP4F3
Column: 41598_2024_65022_MOESM4_ESM.xlsx-LMRGs-Gene_Symbol

Paper: PMC11189450
